Source: Rummagene, which extracts columns of genes from supplementary tables. Genes are given as human symbols even where the study used another organism, and not in the table's order.

Genes (15): BBS9, C12orf57, C2, C3, C4A, C5, C6, C7, C9, CKLF, NUCLEOLIN, PLAC8, POLR3G, POLR3H, SUPT20H
Column: ECS2-12-e03359.nxml--ID

Paper: PMC8647914
